Paper: PMC12210932
Source: Rummagene, which extracts columns of genes from supplementary tables. Genes are given as human symbols even where the study used another organism, and not in the table's order.

Column: 12885_2025_14378_MOESM2_ESM.docx-1-Primer
Genes (6): HSPA5, ERN1, DDIT3, ATF4, GAPDH, EIF2AK3
